Paper: PMC13808336
Source: Rummagene, which extracts columns of genes from supplementary tables. Genes are given as human symbols even where the study used another organism, and not in the table's order.

Column: v1.xml-Table_4-Genes
Genes (9): ARHGAP31, CLIP2, COL4A5, DTD1, PPEF1, RPS6KA3, SKAP1, SYNDIG1, TFPI2
